Paper: PMC11989042
Gene lists read by software from the paper's tables and supplementary files (Rummagene). Names were converted to human gene symbols, whatever the organism studied; row order is not kept.

Column: ijms-26-03144.nxml-Table_2-Basal_Cell_Marker
Genes (31): SLC1A3, CYBRD1, SLC7A5, DKK3, COL17A1, CAV1, DST, ABCC3, CDH13, FAT1, SOX6, SH3PXD2A, PCDH7, LAMB3, NTRK2, MOXD1, NFIB, FHL2, SLC1A4, CXCL14, FBXO2, TNS1, IFITM3, IL18, CAVIN1, ASS1, KRT14, MXRA5, ITGB4, IL1R2, KRT19
